Paper: PMC6420807
Gene lists read by software from the paper's tables and supplementary files (Rummagene). Names were converted to human gene symbols, whatever the organism studied; row order is not kept.

Column: v1.xml-Table_1-Name
Genes (12): AK2 BANF1 CALR CTNND1 HSP90B1 LATS1 LMNA MDH2 NPM1 PKM RPS27A TKT
